Paper: PMC11615445
Gene lists read by software from the paper's tables and supplementary files (Rummagene). Names were converted to human gene symbols, whatever the organism studied; row order is not kept.

Column: j-krcp-24-157.nxml-Table_1-Gene
Genes (9): DZIP1L PKHD1 HNF1B ALG8 PKD1 PKD2 GANAB DNAJB11 LRP5
